Source: Rummagene, which extracts columns of genes from supplementary tables. Genes are given as human symbols even where the study used another organism, and not in the table's order.

Genes (5): LRP8, MAP1LC3A, SCLY, GPX1, PCNA
Column: v1.xml-Table_2-Antibody

Paper: PMC13785332
